Paper: PMC4947903
Gene lists read by software from the paper's tables and supplementary files (Rummagene). Names were converted to human gene symbols, whatever the organism studied; row order is not kept.

Column: srep29427.nxml--Gene
Genes (12): CCDC85C, CCR5, GSTP1, IL15, MAF, MTHFR, NALCN, NR3C1, TBXT, TPMT, TYMS, VDR
